Paper: PMC12183866 (part 3 of 4)
Gene lists read by software from the paper's tables and supplementary files (Rummagene). Names were converted to human gene symbols, whatever the organism studied; row order is not kept.

Column: 13059_2025_3638_MOESM10_ESM.xlsx-TAGs_CellType-CD14_Mono
Genes (97): CXCL8, CLEC7A, GPR183, HLA-DRB5, PPBP, S100A4, MAFB, HLA-DRB1, FOS, NCF1, RHOB, THBS1, AREG, FOSB, SOX4, PID1, CEBPD, RXRA, IFI6, ACTN1, CAPG, CTSS, HCK, HLA-DPB1, LST1, IFI30, RGS10, NFKBIZ, VMP1, MPEG1, SAT1, PLAUR, FCER1G, DUSP6, GNG11, AIF1, TBC1D9, ITGAM, LGALS1, COTL1, CCL3, CD36, RBP7, ITGAX, MYADM, IER2, HLA-DPA1, FCGR2B, IL6ST, FCGR3A, LYST, LILRA5, CD93, MNDA, NRGN, LGALS2, FCN1, S100A8, DUSP1, EMILIN2, PPP1R15A, HLA-DRA, KLF4, S100A12, IFITM3, BRI3, TNFAIP2, MS4A6A, HLA-DQB1, FGL2, IL1B, RGS18, ABI3, GPRIN3, LILRB2, IFIT2, VCAN, CCR1, CDKN1C, CST3, CD14, APOBEC3A, CTSB, LMNA, CCL5, CCDC88A, CSF3R, TAGLN2, TSPAN32, IER3, G0S2, CFD, C1QA, TUBA1A, CSF1R, ACSL1, CXCL2

Column: 13059_2025_3638_MOESM10_ESM.xlsx-TAGs_CellType-CD4_TCM
Genes (85): LGALS1, FKBP11, PPP1R15A, LEF1, SIT1, KLRB1, FTL, HSP90B1, S100A4, NUCB2, ZNF43, IER2, GPR183, TCF7, RGS10, TIGIT, RGS1, PRKCH, LY9, CXCR4, MYADM, TRIB2, CALM3, TRAT1, TSPAN32, IFITM1, TOB1, ID3, BCL11B, AHI1, IKZF2, LBH, GPRIN3, TAGLN2, ACTN1, FOS, CD27, ICOS, UBXN11, CXCR3, IL7R, MAF, NKG7, TUBA1A, CD8A, LIMS1, TTN, PIK3IP1, NELL2, DUSP1, TENT5C, FXYD7, IER5, PTGER2, NCR3, IL6ST, EPHX2, SLC2A3, ADTRP, TIGD7, FHIT, CYB561, PDK1, ITGB1, MAL, CD3G, PRDM1, CD6, CCL5, CD3D, NOSIP, EPHA4, ITGA6, CTSB, CCR6, TUBA1B, MYBL1, LAT, MYLIP, CD4, CD5, FOXP3, TUBB, CHI3L2, CD69

Column: 13059_2025_3638_MOESM10_ESM.xlsx-TAGs_CellType-NK
Genes (99): ALOX5AP, GZMK, CD8A, CTSW, GZMB, NCOR2, GIMAP5, MAP3K8, MYLIP, FCRL6, SPN, TKTL1, PYHIN1, IL2RG, TUBB, IL7R, KLRF1, CD7, ITGA6, FCER1G, STMN1, KLF6, GADD45A, CD300A, TFDP2, LAIR2, KLRC2, FCGR3A, KLRD1, MAFF, CD81, LPCAT1, CCL3, GPR183, PVRIG, UBE2S, TPM4, FCGR2B, IER5, LBH, LYST, SYNE2, NUCB2, HOPX, FOS, CXCR4, TAGLN2, AKT3, ABI3, KLRB1, IFITM3, CCL5, HSPA5, FGFBP2, CXXC5, KLRC3, TLN1, EFHD2, GZMA, IL18RAP, IL18R1, TSPAN32, ENDOD1, TUBA1B, CD3G, ZEB2, APMAP, DDIT4, IFNG, AREG, CRIP1, ITGAX, PSMA6, TOB1, CCL4, CLIC3, CD69, ITGAM, PCNA, KLRK1, KLRC1, S100A4, HLA-DPB1, PRSS23, FKBP11, NCAM1, HSP90B1, LTBP4, IFITM1, CST7, PPBP, CD3D, CD160, CEP78, IER2, DTHD1, NKG7, MAN1A1, ADRB2

Column: 13059_2025_3638_MOESM10_ESM.xlsx-TAGs_CellType-CD4_Naive
Genes (84): PRKCH, DUSP1, HSP90B1, PYHIN1, PVRIG, TRAT1, CD5, RGS10, LBH, ITGB1, NELL2, DNAH6, ELK3, IFITM3, ID3, CTSL, EPHX2, PDK1, TTN, IFITM1, EPHA4, CD248, ITGA6, AHI1, PIK3IP1, CD8A, CD4, NUCB2, ACTN1, PPP1R15A, EPHB6, ZNF43, BCL11B, TAGLN2, TSPAN32, UBASH3A, TMEM63A, IL7R, CTLA4, IKZF2, TXK, CHI3L2, CTSW, LY9, GPR183, RUNX2, TIGD7, CD6, TMEM263, TFDP2, IL6ST, FXYD7, ADTRP, ICOS, FHIT, PRDM1, HSPH1, NCR3, PCED1B, PTGER2, FOS, CXCR4, PECAM1, MYLIP, LEF1, LLGL2, RGS1, S100A4, CD3G, SLC2A3, FTL, SIT1, PLCL1, CTSB, TENT5C, CCL5, IER2, TUBA1B, KRT18, CD3D, LIMS1, TCF7, NOSIP, TUBB

Column: 13059_2025_3638_MOESM10_ESM.xlsx-TAGs_CellType-CD8_TEM
Genes (76): CCL5, CD3D, HLA-DPB1, TAGLN2, TSPAN32, GPR183, CXCR4, CD3G, KLRD1, S100A4, HOPX, SAT1, IER2, ZEB2, RGS1, AKT3, KLRK1, HSPA5, TENT5C, NOSIP, GZMA, STMN1, KLRC2, TIGIT, COTL1, ARID5B, FCER1G, HLA-DPA1, PVRIG, TUBB, LBH, TOB1, NKG7, GZMH, AREG, CXCR3, CD27, NCOR2, KLRC1, ITGB1, KLRC4, SLC2A3, KLRG1, GZMK, PYHIN1, IER5, FGFBP2, TUBA1A, EFHD2, PRF1, NCR3, IFNG, CRIP1, KLRB1, CALM3, IFITM1, UBE2S, EPHA4, PRKCH, LAT, CST7, KLRF1, MYADM, CD8A, CMC1, LEF1, HLA-DRB1, GZMB, RGS10, DUSP1, TUBA1B, FOS, HSP90B1, IL7R, BCL11B, FOSB

Column: 13059_2025_3638_MOESM10_ESM.xlsx-TAGs_CellType-CD8_Naive
Genes (79): CXCR3, RUNX2, IER2, HSPH1, ITGA6, HLA-DPB1, TSPAN32, SOX4, BCL11B, UBXN11, TUBB, LBH, IL6ST, ADTRP, NOSIP, TOB1, CCR7, TCF7, ABLIM1, CTSW, RGS10, TAGLN2, HSPA5, ACTN1, FOSB, CD5, TTN, PVRIG, NUCB2, CXCR4, FOS, LEF1, IFITM3, PDE3B, PTPN4, CD8A, NCR3, CD3G, PPP1R15A, PECAM1, IL7R, PCED1B, DUSP1, KLRK1, IKZF2, ITGB1, SLC2A3, HSP90B1, S100A4, GPR183, UBE2S, LDLRAP1, ID3, TUBA1A, CHI3L2, AKT3, IFITM1, SIT1, EPHX2, PIK3IP1, CALM3, IER5, AREG, CD248, NELL2, STMN1, PTGER2, CD8B, CD3D, CCL5, ID2, FCER1G, MAL, ARMH1, CD27, FHIT, NCOR2, TUBA1B, S100B

Column: 13059_2025_3638_MOESM10_ESM.xlsx-TAGs_CellType-B_naive
Genes (66): FCGR2B, ID3, TENT5C, BCL7A, BLK, SNX22, AREG, LY9, LTB, JCHAIN, HLA-DPA1, FHIT, HLA-DRA, VPREB3, HLA-DRB5, TTN, CD83, TCL1A, CCR6, NUCB2, HLA-DRB1, FOS, CD200, CD69, PDK1, FCRL2, IER2, POU2AF1, CDCA7L, SNX9, CXCR4, P2RX5, STK17A, FCRLA, TIFA, PPP1R14A, TCF4, TUBA1B, ARID5B, PDLIM1, CHI3L2, KLF8, CD79A, CXXC5, CIITA, FCRL3, COCH, FCER2, DUSP1, POU2F2, HLA-DPB1, TCTN1, PLPP5, ITM2C, GPR183, HLA-DQB1, FCRL1, MAP3K8, ITGB1, LYST, CD72, PCDH9, EPHA4, FOSB, CD24, TAGLN2

Column: 13059_2025_3638_MOESM10_ESM.xlsx-TAGs_CellType-CD16_Mono
Genes (98): ADGRE2, CSF1R, HLA-DPB1, DUSP6, FCN1, NKG7, COTL1, S100A4, CRIP1, RGS18, IFI6, PDK1, CDKN1C, PECAM1, PLAGL2, C1QA, LILRA5, MAFB, HLA-DRB5, RGS10, TNFSF10, POU2F2, S100A8, C5AR1, HLA-DRB1, CD4, IFITM1, CXCL2, CUX1, BEST1, RHOB, ITGB1, TUBB, HCK, IL6ST, LYST, LGALS1, SAT1, TCF7L2, GPBAR1, FCGR3A, AREG, TAGLN2, ZFP36, IRF1, IFI30, MT2A, CTSS, CD86, ABI3, PF4, TUBA1A, CTSB, LILRB2, MS4A7, CD68, TUBA1B, MEF2C, IER2, VMP1, GBP1, PPBP, IER5, APOBEC3A, TSPAN32, LILRB1, IFITM3, FOSB, CST3, KLF6, FCGR2B, CAPG, MPEG1, LYPD2, CEBPD, SERPINA1, TIMP1, MNDA, LRRC25, LIMS1, PILRA, KLF10, HLA-DRA, BRI3, HLA-DPA1, CLEC7A, VMO1, AIF1, KLF4, FOS, GLUL, TENT5A, FCER1G, NCF2, TTC39C, CD14, LST1, CFD

Column: 13059_2025_3638_MOESM10_ESM.xlsx-TAGs_CellType-gdT
Genes (88): ADRB2, KLRB1, FKBP11, ITGB1, BCL11B, FCER1G, CST7, PYHIN1, KLRC1, SAT1, LY9, NCAM1, HLA-DPB1, KLRD1, GZMA, ALOX5AP, GZMH, LAT, LEF1, TUBA1B, RGS10, PTGER2, NKG7, CALM3, KLRK1, PRF1, NELL2, IL6ST, GIMAP5, TENT5C, HLA-DRB1, IFITM3, CXCR3, IER2, IER5, TIGIT, GZMK, GPR183, MYBL1, NCR3, KLRC2, CD8A, CD3D, IFITM1, TUBA1A, KLRG1, HOPX, TTN, NOSIP, TAGLN2, IFNG, NUCB2, HSP90B1, KLRF1, RGS1, MYLIP, EPHA4, IL7R, UBE2S, EFHD2, CTSW, GZMB, CXCR4, PTGDS, CD3G, S100B, KLRC4, CYB561, LBH, IKZF2, STMN1, S100A4, FCRL3, TUBB, NCOR2, FOSB, COTL1, HSPA5, ABI3, EPHX2, TSPAN32, FGFBP2, PVRIG, TOB1, FOS, CCL5, APMAP, CD27

Column: 13059_2025_3638_MOESM10_ESM.xlsx-TAGs_CellType-B_memory
Genes (70): HLA-DRB5, CD79A, CXCR4, HLA-DRB1, PDK1, EZR, BLK, TUBB, VEGFB, FOSB, RGS1, S100A4, COTL1, JCHAIN, FOS, TCF4, FCRL3, FCRL2, HLA-DPA1, ARHGAP24, COCH, ID3, ACP5, HLA-DQB1, CCDC50, COL4A4, TNFRSF13B, IER2, CXXC5, KLK1, POU2F2, MYLIP, NCR3, TENT5C, PPBP, FCRLA, ARID5B, CD24, CPNE5, CAPG, CARD11, TEX9, CDCA7L, BASP1, TBC1D9, HLA-DRA, FHIT, PPP1R15A, KLF8, AIM2, ITGB1, FCGR2B, SYK, DUSP1, PPP1R14A, IER5, CCL5, GPR183, TTN, LY9, TAGLN2, EPHA4, TUBA1B, VPREB3, MAP3K8, HLA-DPB1, HERPUD1, POU2AF1, P2RX5, PDLIM1

Column: 13059_2025_3638_MOESM10_ESM.xlsx-TAGs_CellType-CD4_TEM
Genes (85): TIGD7, PRF1, FTL, KLRD1, PIK3IP1, ALOX5AP, EFHD2, TSPAN32, TUBA1B, CXCR4, IL6ST, UBE2S, PYHIN1, TIGIT, IER2, ZFP36, TOB1, EPHX2, CD4, ACTN1, CD6, HSP90B1, LAT, ARHGAP18, PTGER2, NCR3, CD5, DUSP6, PVRIG, ERN1, TTN, TAGLN2, CD3G, NCOR2, CD3D, DUSP1, ID3, MAF, COTL1, ARID5B, HOPX, HLA-DPB1, FOXP3, CCL5, PRDM1, GZMA, CD27, AIM2, ITGB1, BCL11B, CYB561, CXCR3, TUBB, LEF1, CALM3, MYLIP, CST7, GPR183, LBH, GZMK, FKBP11, RGS10, CTSB, TENT5C, LY9, TUBA1A, CD8A, MYBL1, IFITM1, IL7R, NKG7, IER5, RGS1, EPHA4, ADTRP, NFKBIA, FOS, FCRL3, S100A4, KLRG1, PPP1R15A, NOSIP, SIT1, KLRB1, PRKCH

Column: 13059_2025_3638_MOESM10_ESM.xlsx-TAGs_CellType-MAIT
Genes (91): EFHD2, FOS, CBLB, IL6ST, SIT1, KLRD1, IKZF2, PRF1, TUBA1B, EPHA4, HOPX, CCL5, ID2, NKG7, IRF1, EOMES, NCOR2, TXK, NCR3, AREG, ABI3, KLRK1, CEBPD, ADRB2, LEF1, IER2, ALOX5AP, ERN1, IER5, DUSP6, EPHX2, PDE4D, CALM3, SAT1, AIM2, CD8A, ITGB1, FKBP11, UBE2S, GZMA, PTGER2, MYBL1, CD6, KLRG1, CITED2, TENT5C, FOSB, PRDM1, KLRB1, TMIGD2, CD3D, KLRC1, TOB1, IL18R1, TAGLN2, CXXC5, TSPAN32, DPP4, CD3G, LBH, S100B, LY9, HLA-DPB1, KLRF1, GPR183, PRR5, PIK3IP1, NOSIP, BCL11B, CXCR4, LTK, PVRIG, IL7R, PYHIN1, S100A4, CD40LG, IFITM1, GZMK, RGS10, TNFAIP3, FCER1G, CD27, RGS1, CST7, CCR6, TUBB, LAT, RORA, KRI1, TUBA1A, HSP90B1

Column: 13059_2025_3638_MOESM10_ESM.xlsx-TAGs_CellType-CD4_CTL
Genes (83): CXCR4, MYLIP, HOPX, CTSB, S100A4, IRF1, GPR183, CRIP1, STMN1, CD6, LY9, TENT5C, NCOR2, NOSIP, MYBL1, IFITM1, TUBB, FCER1G, PPBP, ITGB1, LEF1, KLRB1, CD4, LAIR2, IL7R, APMAP, RGS1, PCNA, PTGER2, HSPA5, NKG7, KLRD1, TUBA1B, TPM4, TAGLN2, FTL, EFHD2, LAT, GZMH, CD5, NCAM1, ADRB2, CST7, UBE2S, RGS10, KLRC1, CD3G, LBH, DUSP1, TOB1, PRKCH, KLRG1, CALM3, FGFBP2, TSPAN32, ERN1, CCL5, TIGIT, BCL11B, EPHX2, HSP90B1, HLA-DPB1, IL6ST, FKBP11, TLN1, PRDM1, PRF1, GZMB, CYB561, HLA-DRB1, CD3D, IFNG, KLRF1, FOS, PYHIN1, ICOS, IER5, GZMA, CD8A, TMEM263, LILRB1, NCR3, EPHA4

Column: 13059_2025_3638_MOESM10_ESM.xlsx-TAGs_CellType-B_intermediate
Genes (71): CCR6, JCHAIN, FCGR2B, CD200, IL2RA, PPP1R14A, CD83, TNFRSF13B, PPBP, AIM2, P2RX5, ITGB1, COL4A4, FCRL3, SAT1, LY9, TAGLN2, HLA-DPA1, EPHA4, FCRL5, CD24, TBC1D9, TUBB, COTL1, ACP5, ARHGAP24, NCR3, BLK, CD79A, ID3, PDLIM1, TENT5C, ARID5B, TUBA1B, TTN, DAPP1, FCRLA, HLA-DPB1, FCRL2, CAPG, HLA-DQB1, CARD11, BASP1, COCH, IER2, RGS1, HERPUD1, POU2F2, EZR, GPR183, POU2AF1, CCDC50, CXCR4, FOSB, CXXC5, FCRL1, HLA-DRB5, SYK, KLK1, HLA-DRB1, CD72, IL6, MAP3K8, TCF4, VPREB3, RALGPS2, ITM2C, IER5, HLA-DRA, AREG, FOS

Column: 13059_2025_3638_MOESM10_ESM.xlsx-TAGs_CellType-Platelet
Genes (93): BCL11B, TLN1, RGS1, PF4, CXCR4, SPARC, TSC22D1, NFE2, CTSA, HOPX, MAP3K8, TMEM140, S100A8, FGFBP2, CD3D, ITGA2B, UBE2S, ENDOD1, NOSIP, FCGR3A, CLU, ODC1, FOSB, TRIM58, NRGN, YWHAH, MTURN, DUSP1, TENT5C, IER2, ITGB3, SAT1, TCF7, CST7, NCOR2, FCN1, ESAM, FCER1G, GNG11, TTN, PPP1R15A, AREG, COTL1, TOB1, NUCB2, MAP3K7CL, CD8A, PPBP, ACRBP, PDLIM1, KLRC1, TAGLN2, TPM1, TUBA4A, NCR3, FHIT, NKG7, CCL5, THBS1, HBG2, CD36, TIGIT, FOS, RGS18, ACTN1, GZMB, IL7R, CALM3, TUBA1B, IFITM1, MYL9, IL6ST, CAVIN2, HLA-DPB1, LIMS1, CD3G, NCOA4, TREML1, LEF1, TUBB, DAPP1, EPHA4, NT5C3A, GPR183, RBPMS2, ITGB1, TSPAN32, TPM4, GP9, PF4V1, KLRD1, RGS10, S100A4

Column: 13059_2025_3638_MOESM10_ESM.xlsx-TAGs_CellType-Treg
Genes (81): IFITM1, TAGLN2, CALM3, MAL, EPHA4, CD3D, FOS, FOXP3, HAGHL, BCL11B, NCR3, CRIP1, LY9, MYLIP, ITGB1, SIT1, HLA-DRB1, COTL1, TUBA1B, RGS1, LAIR2, TSPAN32, TENT5C, S100A4, UBXN11, FKBP11, TCF7, ARID5B, CXCR3, IL7R, NKG7, FCER1G, NUCB2, HLA-DPB1, ID3, LBH, CXCR4, RGS10, ADTRP, PTGER2, FCRL3, CD27, MAF, PDK1, IL2RA, SLC2A3, NCOR2, HSP90B1, RBMS3, LAT, ICOS, LGALS1, TUBB, EPHX2, NOSIP, LEF1, DUSP1, ITGA6, IKZF2, CLDND1, CD3G, PAG1, FHIT, PDE3B, PIK3IP1, IL6ST, IER5, ZNF43, ACTN1, TIGIT, PRDM1, PVRIG, TTN, IER2, PCED1B, CD4, CD5, CCR6, CCL5, CTLA4, PYHIN1

Column: 13059_2025_3638_MOESM10_ESM.xlsx-TAGs_CellType-CD8_TCM
Genes (81): GZMA, CD8A, TUBA1A, CALM3, NKG7, KLRC1, KLRK1, ADTRP, HSPA5, IL6ST, MYADM, PTGER2, KLRB1, CXCR4, CD5, TAGLN2, NELL2, PPP1R15A, HOPX, S100B, CTSW, DUSP1, TUBA1B, HSP90B1, NCOR2, IRF1, NOSIP, SIT1, CD3G, S100A4, HLA-DPB1, KLRC2, FHIT, ITGB1, FOXP3, LEF1, CD3D, EPHA4, TSPAN32, CD27, KLRD1, NUCB2, COTL1, CCL5, TOB1, UBXN11, LAT, LGALS1, ID2, IER2, IER5, IL7R, CXCR3, NCR3, TRAT1, BCL11B, PIK3IP1, PRDM1, TUBB, LY9, EPHX2, GPR183, RGS10, FOSB, RGS1, TIGIT, IKZF2, LBH, SLC2A3, ICOS, TTN, LMNA, UBE2S, SAT1, TCF7, MAL, ID3, CRIP2, TENT5C, FOS, IFITM1

Column: 13059_2025_3638_MOESM10_ESM.xlsx-TAGs_CellType-cDC2
Genes (99): NKG7, GSN, FCER1G, TBC1D9, RGS10, RGS1, ITGB1, COCH, LMNA, ITGAX, HLA-DMA, HLA-DPA1, BASP1, MPEG1, UBE2S, EPHA4, HLA-DQB1, PPP1R14A, CD36, IRF7, PID1, CTSB, ID3, TUBA1B, RGS18, IL6ST, S100A4, IFI30, PDLIM1, HCK, SAT1, MS4A6A, TXN, ENHO, LST1, FGL2, NUCB2, CD4, HLA-DQA2, AIF1, AREG, HLA-DRB1, FCGR2B, CCL5, IL1B, VCAN, AHR, CXCL2, DUSP6, CTSS, CD83, LILRB2, MYADM, CAPG, CCDC88A, CXCR4, CFD, S100A8, FOSB, LGALS1, PPBP, MAFF, LGALS2, IER2, FCN1, GRN, ABI3, MAP3K8, CCL3, PRKCD, HLA-DPB1, TUBA1A, FCER1A, MNDA, KLF4, THBS1, CPVL, IFITM3, GBP1, ID2, TUBB, CD1C, CST3, HLA-DRB5, SPI1, CSF3R, TAGLN2, EFHD2, EMILIN2, HSP90B1, CD14, GPR183, FOS, TSPAN32, CEBPD, CCDC50, COTL1, KLF10, C1QA

Column: 13059_2025_3638_MOESM10_ESM.xlsx-TAGs_CellType-NK_CD56bright
Genes (100): GZMA, SPTSSB, UBE2S, CD160, FCER1G, IL18R1, IFRD1, CCL5, GZMB, KLRC2, KLRC3, CCL4, S100A4, CAPG, LEF1, NCOR2, MAP3K8, SYNE2, MYADM, ITGAX, COTL1, CTSW, XCL2, NFKBIA, ITGAM, MAFF, GPRIN3, GZMK, PYHIN1, XCL1, PVRIG, CCR1, RGS1, CXCR3, IFI6, CST7, TUBA1B, CD3D, ITGA6, PPBP, CD300A, CBLB, FCRL3, CD2AP, GPR183, KLRC1, IER2, EPHA4, FOS, LYST, KIR2DL4, PSMA6, IER5, FOSB, PCNA, CEBPD, IFITM3, AKT3, TUBA1A, KLRK1, FCGR3A, TTN, GIMAP5, TAGLN2, CD8A, ABLIM1, HSPA5, IFIT2, CLIC3, TCF7, ZNF43, KLRD1, LBH, IFNG, IL7R, NCAM1, FKBP11, DUSP2, TSPAN32, NUCB2, HOPX, CXCR4, APMAP, CD69, MYLIP, AREG, KLRF1, TUBB, NOSIP, ITGB1, CYB561, KLRB1, IL18RAP, GSN, EFHD2, IFITM1, NKG7, IL6ST, PRF1, NCR3

Column: 13059_2025_3638_MOESM10_ESM.xlsx-TAGs_CellType-NK_Proliferating
Genes (97): CXCR4, MAN1A1, DUT, CST7, IFNG, NUCB2, COTL1, FOS, APMAP, IFITM1, SYNE2, TUBB, ITGAM, CALM3, KLRC2, IFI6, IER2, FKBP11, CTSW, HSPA5, CEP250, ITGAX, CD69, PSMA6, TOP2A, DUSP6, FCGR3A, ABI3, DTHD1, TAGLN2, TLN1, HSP90B1, CD300A, GIMAP5, GZMB, TUBA1B, PPBP, KLRF1, NCAM1, PYHIN1, HLA-DPB1, NKG7, IER5, CCL4, ITGA6, S100A4, IL7R, FOSB, IFITM3, EFHD2, CCL3, PTTG1, CLIC3, KLRK1, ADRB2, IL2RG, CD8A, KLRB1, TOB1, AREG, FCGR2B, MAP3K8, PRSS23, NCOR2, BCL11B, DDIT4, CD3D, KLRD1, LTBP4, MYLIP, UBE2S, PVRIG, KLRC1, LPCAT1, CRIP1, CCL5, TSPAN32, LAIR2, SPTSSB, CD3G, PCNA, IL18RAP, TKTL1, GZMA, GSN, HOPX, GZMK, CEP78, FGFBP2, STMN1, MCM7, ALOX5AP, IL18R1, FCER1G, MAFF, CXXC5, CARD11

Column: 13059_2025_3638_MOESM10_ESM.xlsx-TAGs_CellType-pDC
Genes (97): CXXC5, RGS2, ADTRP, CTSB, APP, CST3, S100A8, PDE4D, RNASE6, AHI1, CCDC50, FCER1A, MPEG1, RUNX2, LILRA4, HSP90B1, JAML, FOS, TCF4, HLA-DRB1, SAT1, KRT5, PLD4, CCDC88A, COCH, KLF4, NUCB2, PLEK, ERN1, MAN1A1, ITGB1, S100A4, DDIT4, MAP3K8, JCHAIN, PPM1K, IL3RA, SMPD3, PTCRA, IRF8, HLA-DPA1, CD4, ODC1, CD14, SELENOS, TRAF4, TPM2, IRF7, TSC22D1, SYK, BCL7A, UBE2S, TCL1A, STMN1, PPBP, HLA-DRA, CD36, GRN, AREG, NFKBIZ, HSPA5, RGS1, LRRC26, RASD1, FCER1G, KLF10, ITM2C, SOX4, MS4A6A, SERPINF1, CLIC3, TXN, TAGLN2, PTGDS, CAPG, CXCR3, HLA-DRB5, GNG11, TUBB, GPR183, GZMB, CD2AP, TUBA1B, MAP1A, VEGFB, PPP1R15A, HERPUD1, HLA-DPB1, IL6ST, DERL3, DUSP5, CXCR4, HLA-DQB1, COBLL1, PPP1R14B, TSPAN13, ALOX5AP

Column: 13059_2025_3638_MOESM10_ESM.xlsx-TAGs_CellType-Plasmablast
Genes (78): COTL1, TENT5C, TNFRSF13B, TP53INP1, TNFRSF17, FOSB, KLHL14, POU2AF1, FCGR2B, TEX9, UBE2J1, AQP3, HLA-DRB5, CXCR4, TCF4, ACP5, CD79A, TAGLN2, MANF, HERPUD1, HSPA5, LEF1, MAP3K8, ITGB1, MAN1A1, IRF7, PTTG1, CCDC50, RGS1, PLPP5, RNASE6, ADTRP, CXXC5, CD24, KLF4, ERN1, TTN, EPHA4, TOP2A, LY9, S100A4, LGALS1, FOS, STMN1, BASP1, PCNA, IER2, CD8A, TBC1D9, COL4A4, PDK1, DERL3, FKBP11, IFI30, BCL2L11, CD27, UBE2S, COCH, HSP90B1, AIM2, DUSP1, CCDC88A, TUBB, PRDM1, TUBA1B, TXN, HLA-DPB1, TMEM263, PSMA6, CASP3, JCHAIN, NUCB2, FCRL2, IFITM1, HLA-DRB1, PDLIM1, LMAN1, ITM2C

Column: 13059_2025_3638_MOESM10_ESM.xlsx-TAGs_CellType-cDC1
Genes (80): ARID5B, HLA-DQA2, DNASE1L3, HLA-DPB1, AIF1, PSMA6, SNX9, CPVL, C1orf54, ACTN1, TCTN1, CD79A, COCH, FCER1G, HLA-DQB1, FOSB, HLA-DRB5, CD200, HSPA5, MS4A6A, IRF8, CAPG, ID3, AREG, HLA-DPA1, FCGR2B, GRN, MAP3K8, TUBA1B, ARMCX3, AIM2, HLA-DMA, KLF4, FOS, GPR183, MYADM, COTL1, CCDC88A, HERPUD1, CST3, CXCR4, PLPP5, FCRL3, MNDA, PDK1, BASP1, ITGB1, FCRL2, MPEG1, RGS10, PDLIM1, PPT1, ADAM28, FCRL1, MAFF, TSPAN32, CIITA, TUBB, FGL2, VPREB3, CD83, LGALS1, CXXC5, HLA-DRB1, COL4A4, TAGLN2, CD24, DAPP1, S100A4, S100A8, SHTN1, LGALS2, IER2, EPHA4, TTN, CDCA7L, FCRLA, LY9, TENT5C, NKG7

Column: 13059_2025_3638_MOESM10_ESM.xlsx-TAGs_CellType-Doublet
Genes (97): RXRA, VMO1, LY9, CLU, CST3, RGS18, PCNA, DUSP6, FCGR3A, IER5, S100A4, MNDA, FOSB, CD93, CD4, CD14, IFITM1, CTSB, TSPAN32, LYN, FHIT, CD3D, TTN, CD3G, FCN1, IFI30, POU2F2, CDKN1C, TUBA1B, CSF1R, GPR183, HLA-DRB5, TNFSF10, APOBEC3A, ITGAX, CXCL2, EFHD2, ENDOD1, MAFB, EPHX2, LST1, SERPINA1, PECAM1, PF4, EMILIN2, RGS10, MT2A, IL7R, AREG, ITGB1, IFITM3, ABI3, AIF1, ADTRP, HLA-DRB1, TAGLN2, DUSP1, LILRB2, IL6ST, C1QA, LYST, HCK, LILRA5, COTL1, HLA-DPB1, TSC22D1, PTGER2, GNG11, HLA-DPA1, ITGB3, TCF7, ADRB2, PPBP, RBPMS2, ITGA2B, ACTN1, CCL5, MS4A7, CXCR4, FCER1G, IER2, MPEG1, NRGN, TLN1, NKG7, FOS, FCGR2B, EPHA4, S100A8, CFD, LGALS1, SAT1, CAVIN2, CTSS, RGS1, MYL9, CD68

Column: 13059_2025_3638_MOESM10_ESM.xlsx-TAGs_CellType-dnT
Genes (73): KLRG1, FCRL3, NCR3, TSPAN32, RGS10, MT2A, TCF7, PVRIG, IL7R, FOS, TOB1, LEF1, CXCR3, SLC2A3, CD3G, PIK3IP1, PYHIN1, GZMK, CD6, NRGN, CCL5, COTL1, IKZF2, NCOR2, NKG7, DUSP1, CD3D, TUBB, SIT1, TUBA1B, IER2, NOSIP, RGS1, HLA-DPB1, ID3, STMN1, TTN, UBXN11, BCL11B, TAGLN2, GIMAP5, GZMA, ITGB1, DUSP6, FHIT, EPHX2, TENT5C, CHI3L2, CBLB, DTHD1, CD81, IFITM1, ACTN1, HLA-DRB1, KLRK1, CLDND1, CST7, ADTRP, LYST, CD5, S100A4, CALM3, TIGIT, CD248, LIMS1, CXCR4, NELL2, ARHGAP18, CD27, MYADM, GPR183, LAT, NUCB2

Column: 13059_2025_3638_MOESM10_ESM.xlsx-TAGs_CellType-ILC
Genes (92): MAP3K8, NKG7, CTSW, AK5, IFIT3, LSR, ITGAM, TUBA1A, CD3D, CYB561, CEP57L1, CAPG, PECAM1, CARD11, TUBA1B, NOSIP, FOSB, TAGLN2, GZMB, LY9, FXYD7, TXK, HPGDS, IKZF2, RGS1, ARID5B, IL7R, FKBP11, KLRC3, TOB1, KLRC1, COL4A4, TNFRSF4, ZNF43, COCH, HSPA5, TENT5C, FHIT, IL6ST, LEF1, TSPAN32, KLF4, KLRB1, FCER1G, DUSP6, PKIB, AHI1, IFITM1, CXXC5, NCOR2, RGCC, IER2, NUCB2, LMNA, MAFF, XCL1, NCR3, TCF7, AKT3, MYADM, HERPUD1, TTN, IER5, CCR6, PTGER2, S100A4, ITM2C, TFDP2, FOS, PDLIM1, GPR183, CXCR4, EPHA4, LGALS1, IFITM3, MAF, NCAM1, PCNA, CCL5, AREG, ERN1, JCHAIN, HLA-DPB1, HOPX, ITGB1, TMEM263, HSPH1, IL18R1, FCRL3, TUBB, CD2AP, PPP1R15A

Column: 13059_2025_3638_MOESM10_ESM.xlsx-TAGs_CellType-CD8_Proliferating
Genes (87): IFNG, MYO9A, PRDM1, KLRC2, EBP, NKG7, SAT1, TSPAN32, RGS10, CST7, DUSP6, MYBL1, LLGL2, CXXC5, CDKN2D, TAGLN2, NCOR2, CD6, TOB1, DLGAP5, EFHD2, RBL1, KLRG1, LAIR2, CD3D, NCR3, ITGAM, ATAD5, TIGIT, PTMS, FGFBP2, TUBB, CD5, CRIP1, FCGR3A, DUT, FOSB, GZMB, IL32, MAF, RGCC, HLA-DPB1, CCNB1, HSPA5, PCLAF, TOP2A, GZMH, TYMS, HLA-DRB5, CCL5, UBE2S, TPM4, ITGB1, HOPX, CD8A, NFKBIA, NUCB2, KLRD1, DTHD1, CD14, GZMA, KLRK1, EZR, PSMA6, VMP1, LILRB2, CXCR4, CALM3, CENPE, MKI67, IL7R, FOS, LGALS1, PCNA, HLA-DPA1, CD3G, IFITM1, TUBA1B, EPHX2, COTL1, PTGER2, HSP90B1, S100A4, PYHIN1, KLRC1, CREM, STMN1

Column: 13059_2025_3638_MOESM10_ESM.xlsx-TAGs_CellType-ASDC
Genes (99): IL6ST, GZMB, GPR183, AXL, GRN, LGALS1, HSPA5, FOS, KLF4, MAP3K8, SCT, HLA-DRA, PPP1R14B, KLF10, JAML, KLF8, GADD45A, CCDC88A, PPP1R15A, CXCR4, TPM2, TAGLN2, HLA-DMA, KLF6, IFI30, APP, PTGDS, HLA-DRB1, VEGFB, FCER1G, BLNK, IRF8, CSF1R, PLD4, FHIT, PPP1R14A, HSP90B1, PRKCD, TUBA1B, FCER1A, CTSB, LRRC26, CHD1L, CCDC50, CFD, ALDH2, MS4A6A, SERPINF1, ALOX5AP, LTK, STMN1, TUBB, LILRA4, TBC1D9, ITM2C, MPEG1, JCHAIN, CST3, RGS2, PECAM1, DUSP1, BCL7A, AREG, TSPAN32, NCOA4, S100A4, PLEK, CUBN, MEF2C, TRAF4, NUCB2, CLIC3, LILRB4, FOSB, IRF7, LST1, HLA-DPB1, SOX4, EMILIN2, HLA-DQA2, IER5, DUSP5, RGS1, TXN, LYN, HERPUD1, RGS10, HLA-DRB5, COTL1, HLA-DQB1, RNASE6, TGFBI, HLA-DPA1, TCF4, MYADM, LCNL1, BASP1, ITGB1, CXCR3

Column: 13059_2025_3638_MOESM10_ESM.xlsx-TAGs_CellType-HSPC
Genes (98): CXXC5, TAGLN2, KLF4, NKG7, IL7R, PTPN18, CXCL2, ITGAX, RUNX2, SLC2A5, HBD, NUCB2, IER2, TPM1, FOS, PDE4B, PTGS1, ESF1, ACRBP, FCER1A, HLA-DPB1, GPR183, SPON2, PLD4, EPHA4, FAXDC2, MEIS1, AIF1, RGS1, UBE2S, P2RX1, CXCR4, BAALC, RGS10, TYMS, TUBA1B, HOPX, STMN1, CDK2AP1, LIMS1, ACY3, TSC22D1, TSPAN32, ACTN1, PRSS2, LY9, HSPH1, NCR3, PYCR2, TMEM40, TUBB, TXN, PECAM1, FLT3, TUBA1A, FASLG, FCRL1, PCNA, PTGER2, S100A4, TMEM263, HLA-DRB5, ARID5B, CPA3, FOSB, MYADM, JCHAIN, CYTL1, ITM2C, ESAM, SPINK2, AREG, ITGB1, FCRLA, RAB32, HSPA5, DNTT, SOX4, LGALS1, PDLIM1, CD34, BLK, MAP3K8, CAPG, GP9, TTN, KLF10, HSH2D, DUSP1, MCTP2, LEF1, CARD11, MCM7, FABP5, CBLB, PSMA6, NFE2, TCF4

Column: 13059_2025_3638_MOESM10_ESM.xlsx-TAGs_CellType-CD4_Proliferating
Genes (89): CBLB, CALM3, CD3D, TIGIT, LAIR2, SMIM1, CTLA4, TAGLN2, CEP55, GBP1, FOXP3, S100A4, IKZF2, PRDM1, PCNA, TTN, MT2A, PSMA6, NOSIP, TPX2, KLRB1, GPRIN3, CXCR3, ATAD5, LIMS1, CD28, CRIP1, PYHIN1, DUSP6, CD3G, TYMS, IL2RG, TOP2A, TK1, NCOR2, ELK3, RRM2, TUBB, TNFRSF25, FHIT, CENPF, PTTG1, GPR183, LGALS1, RGS1, FOS, IFITM1, ABI3, TUBA1B, RGS10, CDC20, PPBP, CKS1B, HELLS, CAPG, TMEM14A, LIMA1, GZMK, CTSB, EPSTI1, PTMS, TENT5C, MAF, RRM1, CAVIN2, CCL5, DUT, CD70, TRIM56, UBE2S, YWHAH, STMN1, CD5, HSP90B1, COTL1, MT1E, CD6, NKG7, CLSPN, ITGB1, AQP3, TSPAN32, SPOCK2, ICOS, LEF1, TCF7, TPM4, CCNB2, NUCB2

Column: 13059_2025_3638_MOESM10_ESM.xlsx-TAGs_CellType-Eryth
Genes (93): FOS, BACH2, DUSP1, G0S2, HBM, NFE2, PPP1R2C, NKG7, NR4A2, PRDX6, KLF4, CCL5, TLN1, BLVRB, ITGB1, LEF1, IFI27, HSPA5, TRABD2A, RUNX2, ZDBF2, MYADM, S100A8, BCL11B, APBA2, CD3G, CD5, FKBP11, HERPUD1, LILRA5, BHLHE40, PMAIP1, RGS10, HSPH1, CTSS, KLRK1, LGALS2, FOSB, GZMB, ADGRG1, SLC2A3, KRT1, SLC25A37, RGS1, TXK, TENT5C, UBE2S, CST3, EPHX2, MAN1A1, EGR1, FGFBP2, TRIM58, IFITM1, NOSIP, TSPYL2, MAFB, SNCA, CTSB, SLC14A1, CA1, IL6ST, CXCR4, PYCR2, HBA1, HLA-DPB1, TNFRSF13B, CD69, FCER1G, MS4A6A, FAM13A, AHSP, ZEB2, ACTN1, ALAS2, RBL1, CD226, HBD, ENDOD1, CEBPD, PDE3B, CD8A, TNFAIP2, NUCB2, CD14, IL7R, S100A12, ID2, TCF7, CD40LG, CD4, CD3D, GPR183

Column: 13059_2025_3638_MOESM10_ESM.xlsx-TAGs_MemorySlot_CD8TCM-slot_1
Genes (49): PIK3IP1, CCSER2, CD8B, ITK, MAL, TXK, CD248, PVRIG, RPAP2, ATOSA, AMD1, ESF1, ANKDD1B, TKT, BRD8, PLEKHB1, LBH, CD3G, CCR7, RCAN3, SPON2, CAMK4, ANKRD31, TSHZ2, RBBP6, OCIAD2, CCL4, SH3YL1, TTN, CYFIP2, OXNAD1, SH2D3A, CD96, RPS25, STMN3, CDCA7L, LTB, CD6, PDK1, CAMK1, SPN, NUCB2, RPS12, CDKN2AIP, CD7, BUB1, SPTBN1, CYBB, LRRN3

Column: 13059_2025_3638_MOESM10_ESM.xlsx-TAGs_MemorySlot_CD8TCM-slot_2
Genes (49): SYNM, AQP3, IL2RG, ARL4C, HIVEP2, KLF8, JAZF1, KLRG1, DDIT4, NFKB2, HSD11B1, TTC39C, KIR3DL2, GPR183, HOXB3, GALM, PARP8, S100A11, RUNX2, KRT1, ITGAL, MFHAS1, KIFAP3, GLUL, APOA1, IFI27, ARID5B, LRRC25, KRI1, CISD3, HLA-DQA2, AP3M2, ID2, TMSB4X, GCSAM, CLSTN1, FES, PLD4, CD40LG, CR1, FRMD4B, ANKRD18A, GNAO1, RCBTB2, KIF21A, HOXB4, KLF12, RPL13, INPP4B

Column: 13059_2025_3638_MOESM10_ESM.xlsx-TAGs_MemorySlot_CD8TCM-slot_3
Genes (49): TMSB4X, NELL2, IL7R, RUNX2, LTB, LIMS1, SPOCK2, S100A11, DUSP1, FXYD7, KLRB1, KLRC4, LSR, CD8B, KRT1, KLRK1, OPTN, DUSP2, FOS, ITGB1, CTSW, CCL5, MAFF, ID2, CD8A, KLRC1, PPP1R15A, TRAT1, EPHA4, TTC39C, HSP90B1, FKBP11, S100B, IER2, ERN1, IL2RA, CXCR3, CD82, CRIP1, KLF6, CYB561, CD5, CD69, PARP8, TIGIT, PASK, FOSB, LYAR, KLRG1

Column: 13059_2025_3638_MOESM10_ESM.xlsx-TAGs_MemorySlot_CD8TCM-slot_4
Genes (47): HLA-DPB1, CXCR4, TRABD2A, LGALS1, GPR183, AKT3, CALM3, ARL4C, CD7, CITED2, NOSIP, LBH, CAMK4, KLRK1, CD69, CD8A, FOS, IER2, PDE3B, CD27, CD3D, COTL1, FTL, HSPA5, GIMAP5, LTB, CD3G, NUCB2, TCF7, ZFP36, SLC2A3, ACTN1, TAGLN2, LEF1, B2M, IL2RG, CD8B, SYNE2, FTH1, CD247, CRIP1, S100A4, HSP90B1, MAL, ACTB, TUBA1A, IFITM1

Column: 13059_2025_3638_MOESM10_ESM.xlsx-TAGs_MemorySlot_CD8TCM-slot_5
Genes (48): IRF1, CALM3, SLC2A3, IFITM1, TNFAIP3, FOS, KLF6, ZFP36, PPP1R15A, DUSP2, LGALS1, B2M, ITGB1, YBX3, CD2, ACTB, SPOCK2, CLDND1, ZFP36L1, INPP4B, TMSB4X, IL32, CD69, CTSW, KLRK1, EZR, OPTN, GATA3, LYAR, ARID5B, NCR3, FXYD7, NELL2, PIM1, TUBB, KRT1, ARL4C, NOSIP, S100A11, CD5, DUSP1, FTL, ZAP70, CRIP1, STK17A, FOSB, IKZF2, TTC39C

Column: 13059_2025_3638_MOESM10_ESM.xlsx-TAGs_MemorySlot_CD8TCM-slot_6
Genes (42): ING5, LBH, LEF1, TNFRSF9, PRKCH, CD8A, NEK1, TFDP2, RSPH14, TMEM63A, RAB37, IRF7, FCN1, PRDM1, TLR4, DBN1, MYBL1, TIGIT, CCND1, GZMM, PIK3IP1, KLF9, ZNF667, ABI3, PLEKHA1, RALGDS, SCGB3A1, SVIL, TCAF1, COCH, PRKG1, DNAL1, LILRB1, TENT5C, HIRIP3, NPR2, STK17A, SQLE, MAGED2, RBL1, CTSB, EPB41L3

Column: 13059_2025_3638_MOESM10_ESM.xlsx-TAGs_MemorySlot_CD8TCM-slot_7
Genes (50): MAL, SELP, THEM4, BAG2, TAGLN2, SPHK1, PIM2, MYLIP, PIK3IP1, CCL5, RORC, LBH, CD27, NOSIP, HEXIM1, SIRPB1, DUSP1, CXCR4, CD3G, S100A4, JUN, PSMA6, OXNAD1, TMPRSS11E, SLC31A2, SIT1, IL7R, DGKH, CD3D, TOB1, DLG5, MYBL2, NCOR2, IER5, HELB, SELENBP1, MCEMP1, SHD, CAPG, GBP2, LEF1, NFKBIA, IER2, FOS, RGCC, HSPA5, SCT, UBE3D, TUBA1B, TSPAN32

Column: 13059_2025_3638_MOESM10_ESM.xlsx-TAGs_MemorySlot_CD8TCM-slot_8
Genes (48): FOS, KIF2A, PRKCH, LBH, MYBL1, ZAP70, ITGB1, TNFAIP3, CD2, PRDM1, PTGER2, FXYD7, MT2A, IER2, IFITM1, ARID5B, CD8A, NFATC2, FTL, TMEM63A, RASA3, PYHIN1, GIMAP5, KLRK1, IL7R, BCL11B, NCR3, KLRC4, CCDC88C, FCRL3, PAG1, AKT3, CCL5, NUCB2, TIGIT, IL6ST, TUBA4A, LEF1, CXCR3, FTH1, CCR7, IL32, TENT5C, RGS1, FKBP11, LY9, SPOCK2, STK17A
